Paper: PMC5726366
Gene lists read by software from the paper's tables and supplementary files (Rummagene). Names were converted to human gene symbols, whatever the organism studied; row order is not kept.

Column: idr-10-499.nxml--Types_of_RSP
Caption: could be used as biomarkers when VITEK MS was used to identify our strains. **Table 4**  Types of RSP used in this studyAspergillus fumigatusL40L39S29S30L29S28S31L38S21L43L37L30L36L42L33L34S26L35L26S24
Genes (16): FAU, HTR1E, RPL26, RPL29, RPL34, RPL35, RPL36, RPL37, RPL38, RPL39, RPS21, RPS24, RPS26, RPS28, RPS29, UBA52
